Paper: PMC6419443
Gene lists read by software from the paper's tables and supplementary files (Rummagene). Names were converted to human gene symbols, whatever the organism studied; row order is not kept.

Column: 40104_2019_327_MOESM1_ESM.docx-2-Gene; 40104_2019_Article_327.nxml--SNP
Caption: A total of 84 candidate genes were identified for targeted re-sequencing and overall **1**  Table S1. Primer sequences and PCR conditions for genotyping SNP in caprine candidate genes. Table S2. Cycling condition for Touchdown PCR (TD-PCR) genotyping of SNP. Table S3. Primer information for measurement of expression of mRNA by quantitative reverse-transcriptase polymerase chain reaction. Table S4. Least-squares means and standard errors for FEC, PCV and BW for each SNP genotype in Chinese and Bangladeshi goats. Table S5. Results of association and multiple comparison test P-values of non-significant polymorphisms. (DOCX 57 kb)
Genes (6): ATP2A3 CIITA ESYT1 HSPA8 SERPING1 STAT5B
